Gene lists read by software from the paper's tables and supplementary files (Rummagene). Names were converted to human gene symbols, whatever the organism studied; row order is not kept.

Genes (81): CXCL11, BST2, TRIM22, CASS4, C1QA, HRNR, FAM170B, LIPA, IFI27, IL1R2, WARS1, ACY3, CSF3, SIGLEC1, IFIT1, CMPK2, MX1, IL17C, GBP1, TIMM10, ISG15, RTP4, IFIT5, CEBPE, LCE2A, H2BC17, SLAMF7, C16orf86, HSD3B7, H3C8, OAS3, SERPINB4, DDX60, OBP2A, IFI6, RNASE1, TREM1, PARP14, H2AC4, ZBP1, RIGI, SAMD9L, CCL2, DUOXA2, EPSTI1, UBQLN3, CXCL10, OAS2, NKG7, GBP4, MT2A, IFI44L, BATF2, IFITM1, IFIT3, CYP11B1, RFPL1, RSAD2, XAF1, IFIH1, HERC6, SERPING1, OAS1, OASL, IDO1, TUBA1A, UBQLNL, IFITM3, IFIT2, USP18, SPEGNB, CCL8, SMTNL1, IFI44, PLA2G3, IL6, DHX58, HERC5, IFI35, LY6E, IFNL3
Column: mmc7.xlsx-DEG-SiteA; mmc7.xlsx-DEG-Unnamed_2
Caption: total of 77 upregulated genes and five downregulated genes in COVID-19-positive specimens (Figure S5; **Table S6**)  Table S6. Human host gene expression, related to STAR Methods: sequence data analysis and interpretation-host transcriptome responseHost DEGs were compared between confirmed COVID-19-negative specimens to COVID-19-positive specimens with moderate to high viral loads (i.e., Ct value <21) from site A

Genes (19): RSAD2, GBP1, IFI44, SERPING1, CCL2, OASL, IFIT2, IFI6, IFI27, ISG15, IFIT5, IFIT1, RIGI, SIGLEC1, LY6E, OAS3, IFIT3, XAF1, RTP4
Column: mmc7.xlsx-DEG-Unnamed_8

Paper: PMC10110940
